Gene lists read by software from the paper's tables and supplementary files (Rummagene). Names were converted to human gene symbols, whatever the organism studied; row order is not kept.

Genes (8): DNM1L, FIS1, MFF, MFN1, MFN2, MIEF1, MIEF2, OPA1
Column: jir-17-10807.nxml-Table_1-Gene_symbol

Paper: PMC11645915
